Paper: PMC8650352 (part 2 of 2)
Source: Rummagene, which extracts columns of genes from supplementary tables. Genes are given as human symbols even where the study used another organism, and not in the table's order.

Column: JCB_202012097_DataS1.xlsx-VHL_KD_filteredPeptides-Gene_names
Caption: used in this study. Table S3 lists the chemical reagents used in this study. **Data S1**  provides information about the proteomics data generated in this study  Click here for additional data file
Genes (1928): AAAS, AARS1, AASDHPPT, ABCB1, ABCC1, ABCC4, ABCE1, ABCF2, ABHD14B, ABI1, ABI2, ABL2, ABRACL, ACACA, ACAP1, ACAT2, ACD, ACLY, ACO1, ACO2, ACOT7, ACP1, ACSL4, ACTB, ACTBL2, ACTG1, ACTN1, ACTN4, ACTR1A, ACTR2, ACTR3, ACY1, ADAM10, ADAM9, ADD1, ADGRL2, ADGRL3, ADH5, ADI1, ADRM1, ADSL, ADSS2, AFDN, AFG2A, AFG2B, AGAP3, AGFG1, AGL, AGO1, AGO2, AGO3, AGPS, AGTRAP, AHCY, AHCYL1, AHNAK, AHSA1, AIDA, AIFM1, AIRE, AK1, AK2, AK6, AKAP12, AKR1A1, AKR1B1, AKT1, AKT2, AKT3, ALCAM, ALDH16A1, ALDH18A1, ALDH1A2, ALDH7A1, ALDH9A1, ALDOA, ALDOC, ALMS1, ALPL, AMER1, AMOT, AMOTL2, ANAPC1, ANAPC10, ANAPC4, ANAPC5, ANKFY1, ANKIB1, ANKRD13A, ANKRD36, ANKRD50, ANKS1A, ANLN, ANO6, ANXA1, ANXA11, ANXA2, ANXA3, ANXA5, ANXA6, ANXA7, AP1B1, AP1G1, AP1S1, AP2A1, AP2A2, AP2B1, AP2M1, AP3B1, AP5B1, APBB1, APC, APEH, APH1A, APPL1, APRT, ARCN1, ARF4, ARF5, ARF6, ARG1, ARHGAP39, ARHGAP5, ARHGDIA, ARHGEF1, ARHGEF39, ARL15, ARL3, ARL4C, ARL6, ARL6IP1, ARL8A, ARL8B, ARMC6, ARPC1A, ARPC1B, ARPC2, ARPC3, ARPC4, ARRB2, ARRDC1, ARV1, ARVCF, ASCC2, ASCC3, ASNS, ATG9A, ATIC, ATM, ATOH1, ATP10B, ATP11C, ATP13A3, ATP1A1, ATP1A3, ATP1B1, ATP1B3, ATP2A2, ATP2B1, ATP2B4, ATP5F1A, ATP5F1B, ATP6V0A1, ATP6V0D1, ATP6V1A, ATP6V1B2, ATP7A, ATRN, ATXN10, AURKB, AZGP1, AZI2, AZU1, BAG2, BAG3, BAG5, BAIAP2, BAIAP2L1, BAX, BCAP31, BCL2L12, BCR, BDH2, BICD2, BID, BLMH, BLVRA, BOLA2, BRAT1, BROX, BSG, BTN2A1, BUB1, BUB1B, BUB3, BZW1, BZW2, C11orf98, C1orf226, C8orf33, CA2, CAB39, CACHD1, CACNA2D1, CACNA2D2, CACYBP, CAD, CADM1, CADPS, CALCOCO2, CALD1, CALR, CAND1, CANX, CAP1, CAPN1, CAPN15, CAPN2, CAPN7, CAPNS1, CAPZA1, CAPZA2, CAPZB, CARM1, CARMIL1, CARS1, CASK, CASP14, CASP3, CAT, CBFB, CBR1, CBS, CC2D1A, CC2D1B, CCDC124, CCDC22, CCDC50, CCDC8, CCDC88A, CCHCR1, CCNB1, CCNY, CCNYL1, CCT2, CCT3, CCT4, CCT5, CCT6A, CCT6B, CCT7, CCT8, CD109, CD151, CD276, CD2AP, CD44, CD47, CD55, CD59, CD63, CD81, CD9, CD99, CDC123, CDC20, CDC37, CDC42, CDC42BPA, CDC42BPB, CDC50A, CDC6, CDH2, CDK1, CDK2, CDK4, CDK6, CDSN, CEMIP2, CENPE, CEP135, CEP164, CEP192, CEP55, CEP85, CFL1, CFL2, CHMP1A, CHMP1B, CHMP2A, CHMP2B, CHMP3, CHMP4A, CHMP4B, CHMP5, CHMP6, CHORDC1, CHP1, CHUK, CIB1, CIP2A, CIT, CKAP5, CKB, CLASP2, CLDN12, CLDND1, CLIC1, CLIC4, CLINT1, CLTC, CLTCL1, CLUH, CMPK1, CMTM6, CMTM7, CNDP2, CNN3, CNNM2, CNNM3, CNNM4, CNOT1, CNOT10, CNOT12, CNOT2, CNOT3, CNOT4, CNOT9, CNP, CNTN1, COG2, COL18A1, COMMD3, COMMD9, COPA, COPB1, COPB2, COPE, COPG1, COPS3, COPS6, COPS7A, COPZ1, CORO1B, CORO1C, CORO7, COTL1, CPD, CPNE1, CPNE3, CPNE8, CPSF3, CRK, CRKL, CS, CSDE1, CSE1L, CSK, CSNK1A1, CSNK1E, CSNK1G3, CSNK2A1, CSNK2A2, CSNK2B, CSPG4, CSPG5, CSRP2, CST6, CSTB, CTDSP1, CTNNA1, CTNNA2, CTNNAL1, CTNNB1, CTNND1, CTPS1, CTSD, CTSG, CTTN, CUL1, CUL3, CUL4B, CUL5, CUL7, CXADR, CYFIP1, CYFIP2, CYLD, CYRIB, DAAM1, DAG1, DAPK1, DARS1, DBN1, DBNL, DCAF7, DCD, DCTN1, DCTN2, DCTPP1, DCXR, DDAH1, DDAH2, DDB1, DDHD1, DDI2, DDX1, DDX17, DDX18, DDX20, DDX3X, DDX6, DENND6A, DENR, DESI1, DHFR, DHPS, DHX15, DHX36, DHX9, DIAPH1, DIAPH3, DIP2A, DIP2B, DIP2C, DIRAS1, DIS3, DLD, DLG1, DLG3, DMD, DNAAF5, DNAJA1, DNAJA2, DNAJB1, DNAJB6, DNAJC12, DNAJC5, DNAJC7, DNM2, DNM3, DNMBP, DNPH1, DOCK1, DOCK7, DPH2, DPH6, DPP3, DPP9, DPYSL2, DRG1, DRG2, DSC1, DSC2, DSC3, DSG1, DSG2, DSP, DST, DSTN, DTNA, DTYMK, DUSP3, DUSP9, DUT, DVL2, DVL3, DYNC1H1, DYNC1I2, DYNC1LI1, DYNLL1, ECD, ECE1, ECHS1, ECI1, ECM1, ECPAS, EDC4, EDIL3, EEF1A1, EEF1A2, EEF1D, EEF1E1, EEF1G, EEF2, EFCAB7, EFHD2, EFNB1, EFR3A, EFR3B, EFTUD2, EGFR, EHBP1, EHBP1L1, EHD1, EHD3, EHD4, EIF2B2, EIF2B3, EIF2S3, EIF3A, EIF3B, EIF3D, EIF3E, EIF3F, EIF3G, EIF3H, EIF3I, EIF3K, EIF3L, EIF3M, EIF4A1, EIF4A2, EIF4B, EIF4E, EIF4E2, EIF4G1, EIF4G2, EIF5, EIF5A, EIF5B, EIF6, ELANE, ELMO2, ELOC, ELP1, ELP2, ELP6, ENAH, ENO1, ENOPH1, ENPP1, ENTR1, EPB41, EPB41L1, EPB41L2, EPB41L3, EPB41L5, EPHA2, EPHA3, EPHA4, EPHA7, EPHB2, EPN1, EPRS1, EPS15, EPS15L1, EPS8, ERBB2, ERBIN, ERC1, ERH, ERP29, ESD, ESYT1, ETF1, ETFB, EVA1B, EXOC1, EXOC2, EXOC4, EXOC5, EXOC6, EXOC6B, EXOC7, EXOC8, EXOSC3, EXOSC4, EXOSC5, EZR, F11R, FABP5, FAF1, FAH, FAM171A1, FAM171A2, FAM234A, FANCG, FARP1, FARP2, FARSA, FARSB, FASN, FBXO7, FDPS, FERMT1, FERMT2, FH, FHL1, FIBP, FIGNL1, FKBP1A, FKBP4, FLII, FLNA, FLNB, FLNC, FLOT1, FLOT2, FLRT3, FLVCR1, FMNL2, FSCN1, FTH1, FTL, FTSJ1, FYN, G6PD, GAB1, GAK, GALK1, GAMT, GANAB, GAPDH, GAPVD1, GARRE1, GART, GATD1, GCN1, GDI1, GDI2, GFPT1, GGA1, GGA3, GGCT, GGH, GIGYF2, GINS2, GINS4, GIPC1, GIPC2, GIT1, GJA1, GJC1, GLA, GLI3, GLIPR2, GLMN, GLO1, GLOD4, GLRX3, GLTP, GLUL, GMPPA, GMPS, GNA11, GNA13, GNA14, GNAI1, GNAI2, GNAI3, GNAL, GNAQ, GNAS, GNB1, GNB2, GNB4, GNG12, GNG5, GNPNAT1, GOLGA7, GOT1, GOT2, GPC4, GPHN, GPI, GPM6A, GPM6B, GPN1, GPRIN1, GPSM1, GPSM2, GPX1, GRB10, GRB2, GRHPR, GRK2, GRK6, GRPEL1, GSDMA, GSPT1, GSR, GSS, GSTM3, GSTO1, GSTP1, GSTZ1, GTPBP1, GUK1, GYS1, H1-2, H1-4, H2AC6, H2BC26, H2BC5, H4C1, HAL, HARS1, HAX1, HBS1L, HDDC2, HDLBP, HEATR1, HEATR5A, HEATR5B, HEATR6, HEBP1, HEBP2, HECTD1, HECW2, HGS, HINT3, HIP1, HIP1R, HLA-A, HLA-B, HMBS, HMGCS1, HNRNPA1, HNRNPA2B1, HNRNPAB, HNRNPC, HNRNPF, HNRNPH1, HNRNPH3, HNRNPK, HNRNPM, HNRNPR, HNRNPU, HOOK1, HPRT1, HPS5, HPS6, HRAS, HSD17B10, HSD17B4, HSP90AA1, HSP90AB1, HSP90B1, HSPA14, HSPA1L, HSPA4, HSPA4L, HSPA5, HSPA8, HSPA9, HSPB1, HSPD1, HSPE1, HSPH1, HUWE1, HYCC1, HYOU1, IARS1, IDE, IDH1, IDH3A, IDI1, IFNGR1, IFT172, IFT27, IGF1R, IGF2BP1, IGF2R, IGSF3, IGSF8, IKBKG, ILF2, ILF3, ILK, IMMT, IMPDH2, INCENP, INPPL1, INTS2, INTS7, IPO11, IPO4, IPO5, IPO7, IPO8, IPO9, IQGAP1, IQGAP2, IQGAP3, IQSEC1, IRAK1, IRS4, ISOC1, IST1, ITCH, ITFG1, ITGA1, ITGA2, ITGA4, ITGA5, ITGA6, ITGAV, ITGB1, ITGB5, ITGB6, JAK1, JAM3, JUP, KARS1, KATNAL2, KCNJ10, KCTD12, KCTD3, KHNYN, KHSRP, KIAA1671, KIDINS220, KIF14, KIF20A, KIF21B, KIF23, KIF2A, KIF2C, KIF4A, KIF5B, KIF7, KIFAP3, KIFBP, KIRREL1, KLHL13, KLHL21, KLHL22, KLHL9, KLRG2, KNTC1, KPLCE, KPNA1, KPNA2, KPNA3, KPNA4, KPNA6, KPNB1, KPRP, KRAS, KRT1, KRT18, KRT2, KRT6B, LAMP1, LAMTOR1, LAP3, LARP1, LARS1, LATS1, LDHA, LDHB, LGALS7, LHFPL2, LIMA1, LIMD1, LIN7A, LIN7C, LLGL1, LMAN2, LNX2, LOXHD1, LPAR1, LRCH2, LRCH3, LRIG1, LRPPRC, LRRC1, LRRC40, LRRC47, LRRC57, LRRC8A, LRRC8C, LSM12, LSR, LTA4H, LTF, LTV1, LUZP1, LYN, LYPLA1, LYPLA2, LYPLAL1, LYZ, LZTS2, M6PR, MACF1, MACROH2A1, MAD2L1, MAGED1, MAGED2, MAGEE1, MAP2K2, MAP2K7, MAP3K6, MAP3K7, MAP4K4, MAP4K5, MAPK1, MAPK1IP1L, MAPK3, MAPKAP1, MAPRE1, MAPRE2, MARCHF7, MARCKS, MARCKSL1, MARK2, MARK3, MAT2A, MATR3, MCAM, MCC, MCM3, MCM5, MCM7, MCTS1, MDH1, MDH2, MEAK7, MED20, MELTF, MEMO1, MERTK, METTL13, METTL26, METTL5, MFGE8, MIB1, MICALL1, MID1, MIF, MINK1, MIS18A, MITD1, MLF2, MMS19, MOB1B, MON2, MOXD1, MPDU1, MPI, MPO, MPP1, MPP2, MPP7, MPZL1, MRI1, MRPL13, MRPS7, MSN, MTAP, MTHFD1, MTHFS, MTMR14, MTOR, MTR, MVB12A, MVB12B, MYADM, MYH10, MYH14, MYH9, MYL6, MYO10, MYO18A, MYO1B, MYO1C, MYO1D, MYO1E, MYO6, N4BP1, NAA15, NAA50, NACA, NAE1, NAMPT, NANS, NAP1L1, NAP1L4, NAPA, NAPG, NARS1, NAXE, NBR1, NCAM1, NCAPD2, NCAPG, NCCRP1, NCDN, NCK2, NCKAP1, NCKIPSD, NCR3LG1, NCS1, NCSTN, NDC1, NDFIP1, NDFIP2, NDRG1, NDRG3, NDUFS3, NECAP2, NECTIN2, NEDD4, NEDD4L, NEDD8, NEK9, NEMF, NEO1, NF2, NHERF1, NHERF2, NHLRC2, NHSL3, NIBAN2, NISCH, NMD3, NME1, NME7, NOC4L, NONO, NOTCH1, NOTCH2, NOTCH3, NPC1, NPEPPS, NPLOC4, NPM1, NPTN, NQO2, NRAS, NRP1, NSF, NSFL1C, NT5C, NTMT1, NTPCR, NUBP2, NUCLEOLIN, NUDC, NUDT16, NUDT21, NUDT5, NUMB, NUP107, NUP133, NUP155, NUP160, NUP188, NUP205, NUP214, NUP35, NUP37, NUP43, NUP54, NUP58, NUP62, NUP85, NUP88, NUP93, NUP98, NXF1, NXF2, NXN, OAT, OBI1, OBSL1, OCLN, OCRL, OGT, OLA1, OSBP, OSBPL11, OSGEP, OSTF1, OTUB1, P4HB, PA2G4, PABPC1, PABPC4, PACSIN2, PACSIN3, PAFAH1B1, PAFAH1B2, PAFAH1B3, PAICS, PAK4, PALM2AKAP2, PAN2, PAN3, PARK7, PARP1, PARP4, PAX1, PCBP1, PCBP2, PCDH7, PCDH9, PCMT1, PCNA, PDAP1, PDCD10, PDCD2L, PDCD6, PDCD6IP, PDE12, PDE8A, PDHB, PDIA3, PDIA4, PDIA6, PDLIM1, PDLIM5, PDLIM7, PDZD11, PEBP1, PEF1, PELI1, PELP1, PEPD, PEX1, PEX5, PFAS, PFDN2, PFKL, PFKM, PFKP, PFN1, PGAM1, PGD, PGK1, PGLS, PGM1, PGM2, PGRMC1, PHACTR4, PHB1, PHB2, PHF23, PHGDH, PHKA1, PHLDB3, PI4KA, PICALM, PIK3C2B, PIK3R1, PIK3R2, PIK3R4, PIN1, PIP4K2A, PIP4K2C, PIP5K1A, PITHD1, PITPNB, PJA1, PKM, PKN1, PKN2, PKN3, PKP2, PKP4, PLAA, PLCB3, PLCD3, PLCG1, PLCG2, PLCH1, PLD2, PLEKHA5, PLEKHB2, PLEKHF2, PLEKHG4, PLK1, PLP2, PLS1, PLS3, PLSCR1, PLTP, PLXNA1, PLXNA2, PLXNB2, PMVK, PNP, PNPO, PODXL, PODXL2, POF1B, POLA2, POLR1B, POLR1C, POLR2B, POLR2C, POLR2E, POLR2G, PPA1, PPAT, PPFIA1, PPFIBP1, PPIA, PPIB, PPP1CA, PPP1CB, PPP1CC, PPP1R10, PPP1R12A, PPP1R13L, PPP1R14B, PPP1R7, PPP1R9B, PPP2R1A, PPP2R2A, PPP2R5D, PPP3CA, PPP4C, PPP5C, PPP6C, PPP6R1, PRC1, PRDX1, PRDX2, PRDX3, PRDX4, PRDX6, PREP, PRKAA1, PRKAA2, PRKAR1A, PRKAR2A, PRKCI, PRKDC, PRMT1, PRMT5, PRNP, PROC, PROSER2, PRPS1, PRPS2, PRPSAP2, PRTFDC1, PRTN3, PSAT1, PSD3, PSEN1, PSMA1, PSMA2, PSMA3, PSMA4, PSMA5, PSMA6, PSMA7, PSMB1, PSMB2, PSMB3, PSMB4, PSMB5, PSMB6, PSMB7, PSMC1, PSMC2, PSMC3, PSMC4, PSMC5, PSMC6, PSMD1, PSMD10, PSMD11, PSMD12, PSMD13, PSMD14, PSMD2, PSMD3, PSMD4, PSMD5, PSMD6, PSMD7, PSMF1, PSMG1, PSPH, PTGES3, PTGFRN, PTK2, PTK7, PTP4A2, PTPN11, PTPN13, PTPN14, PTPN23, PTPRA, PTPRF, PTPRG, PTPRJ, PTPRK, PTPRU, PTTG1IP, PUM1, PVR, PYCR2, PYCR3, PYGB, PYGL, QDPR, QTRT1, RAB10, RAB12, RAB13, RAB14, RAB18, RAB1A, RAB1B, RAB21, RAB22A, RAB23, RAB2A, RAB2B, RAB31, RAB34, RAB35, RAB39A, RAB3D, RAB3GAP1, RAB3GAP2, RAB4A, RAB5A, RAB5B, RAB5C, RAB6A, RAB6B, RAB7A, RAB8A, RAB8B, RAB9A, RABGGTB, RAC1, RAC3, RACGAP1, RACK1, RAD23B, RADIL, RAE1, RAI14, RALA, RALB, RAN, RANBP1, RANGAP1, RANGRF, RAP1A, RAP1B, RAP1GDS1, RAP2A, RAP2B, RAP2C, RARS1, RASA2, RASAL2, RBBP4, RBBP7, RBM14, RBM4, RDX, REL, RELA, RELL1, REPS1, REXO2, RFC2, RFTN1, RHEB, RHOA, RHOB, RHOC, RHOG, RHOQ, RICTOR, RIPOR1, RNASE7, RND3, RNF114, RNF115, RNF126, RNF31, RNH1, RNPEP, RO60, ROBO1, ROCK1, ROCK2, ROR1, RP2, RPAP1, RPAP3, RPIA, RPL10, RPL10A, RPL11, RPL12, RPL13, RPL13A, RPL14, RPL15, RPL17, RPL18, RPL18A, RPL19, RPL21, RPL22, RPL23, RPL23A, RPL24, RPL26, RPL27, RPL27A, RPL28, RPL29, RPL3, RPL30, RPL32, RPL34, RPL35, RPL36, RPL36A, RPL38, RPL4, RPL5, RPL6, RPL7, RPL7A, RPL8, RPL9, RPLP0, RPLP1, RPN1, RPS10, RPS11, RPS12, RPS13, RPS14, RPS15A, RPS16, RPS17, RPS18, RPS19, RPS2, RPS20, RPS23, RPS24, RPS25, RPS26, RPS3, RPS3A, RPS4X, RPS5, RPS6, RPS6KA3, RPS7, RPS8, RPS9, RPSA, RPTOR, RRAS, RRAS2, RRM1, RSU1, RTCB, RTN3, RTN4, RTN4RL2, RTRAF, RUVBL1, RUVBL2, S100A8, S100A9, SACK1C, SACK1D, SACK1H, SAMD4B, SAR1A, SASS6, SAV1, SBDS, SBF1, SBSN, SCAMP2, SCAMP3, SCAMP4, SCARB1, SCARB2, SCFD1, SCLT1, SCRIB, SCYL2, SDCBP, SDHA, SDK2, SEC13, SEC16A, SEC22B, SEC23A, SEC23B, SEC24A, SEC24B, SEC24C, SEC24D, SEH1L, SEPTIN10, SEPTIN11, SEPTIN6, SEPTIN7, SEPTIN8, SEPTIN9, SERBP1, SERINC1, SERINC3, SERINC5, SF3B1, SF3B3, SFPQ, SFXN1, SGTA, SH3BP4, SH3GL1, SH3GLB1, SH3KBP1, SHC1, SHCBP1, SHISA2, SHKBP1, SHMT2, SHOC2, SHPK, SIAH1, SIK2, SIK3, SIPA1L2, SIRT2, SKP1, SLC12A2, SLC12A7, SLC16A1, SLC16A10, SLC19A1, SLC19A2, SLC1A3, SLC1A4, SLC1A5, SLC20A1, SLC20A2, SLC23A2, SLC25A11, SLC25A5, SLC26A2, SLC26A6, SLC29A1, SLC2A1, SLC31A1, SLC35F2, SLC38A1, SLC38A2, SLC39A10, SLC39A14, SLC39A6, SLC3A2, SLC43A1, SLC44A1, SLC44A2, SLC4A2, SLC4A7, SLC5A6, SLC6A15, SLC6A16, SLC6A6, SLC6A8, SLC6A9, SLC7A1, SLC7A11, SLC7A2, SLC7A5, SLC7A6, SLC8A1, SLC9A1, SLIT2, SLITRK5, SLK, SLPI, SMAD5, SMC1A, SMC2, SMC3, SMC4, SMG5, SMG7, SMPDL3B, SMS, SMURF1, SMURF2, SNAP23, SND1, SNF8, SNRPB2, SNTB1, SNTB2, SNX17, SNX18, SNX2, SNX27, SNX3, SNX5, SNX6, SNX9, SOD1, SOD2, SON, SPAG5, SPAG9, SPART, SPAST, SPATA2, SPATA2L, SPC24, SPC25, SPR, SPRYD7, SPTAN1, SPTBN1, SPTBN2, SQSTM1, SRC, SRGAP2, SRI, SRM, SRP68, SRSF3, SRSF7, SSB, SSBP1, SSR3, STAM, STAMBP, STAT3, STAT5B, STIL, STIP1, STK10, STK11IP, STK24, STK26, STK3, STK4, STMN1, STMN2, STOM, STRAP, STUB1, STX12, STX2, STX3, STX4, STX7, STX8, STXBP1, STXBP2, STXBP3, STXBP4, SUGT1, SURF4, SUSD5, SYNCRIP, SYNGR2, SYPL1, TAB1, TAB2, TAB3, TAGLN2, TALDO1, TANC1, TANC2, TAOK1, TAOK2, TARBP1, TARDBP, TARS1, TARS2, TAX1BP1, TBC1D10A, TBC1D10B, TBC1D15, TBC1D4, TBC1D9B, TBCA, TBCB, TBCD, TBCE, TBK1, TBKBP1, TCAF1, TCERG1, TCP1, TELO2, TENM3, TEX10, TF, TFCP2, TFG, TFRC, TGFBI, TGFBR1, TGM1, TGM3, TGM5, THADA, THOC3, THOP1, TIA1, TIAL1, TIGD1, TIPRL, TJP1, TJP2, TK1, TKT, TLN1, TM9SF2, TMED10, TMED2, TMED4, TMED9, TMEM109, TMEM200B, TMEM237, TMEM33, TMEM44, TMEM9, TMOD3, TMX1, TNIK, TNIP1, TNIP2, TNPO1, TNPO2, TNPO3, TNRC6A, TNRC6B, TOLLIP, TOM1, TOM1L1, TOP1, TOP3B, TP53BP2, TPBG, TPD52L2, TPI1, TPM3, TPM4, TPP2, TPT1, TRAF6, TRAFD1, TRAP1, TRAPPC3, TRAPPC4, TRAPPC8, TRIM23, TRIM27, TRIM28, TRIM32, TRIM37, TRIM4, TRIM47, TRIM5, TRIM9, TRIO, TRIP10, TRIP12, TRIP13, TRIP4, TRIP6, TSG101, TSN, TSPAN14, TSPAN18, TSPAN3, TSPAN6, TSPAN7, TSPAN9, TTC21B, TTC27, TTC4, TTC7B, TTF2, TTI1, TTK, TTLL12, TTYH2, TUBA1C, TUBB, TUBB2B, TUBB4B, TUBGCP2, TUBGCP4, TUBGCP6, TUFM, TWF1, TXN, TXNRD1, TYK2, TYMS, UACA, UAP1, UBA1, UBA5, UBAP1, UBAP2L, UBASH3B, UBE2K, UBE2L3, UBE2M, UBE2N, UBE2O, UBE2S, UBE2V1, UBE2V2, UBE3A, UBP1, UBQLN1, UBQLN2, UBXN1, UCHL1, UCHL3, UCHL5, UCK2, UFC1, UFD1, ULBP3, UMPS, UNC13B, UNC45A, UNC5B, UPF1, USO1, USP10, USP13, USP14, USP24, USP25, USP5, USP54, USP6NL, USP7, USP9X, USPL1, UTRN, VAC14, VAMP2, VAMP3, VAMP7, VANGL1, VARS1, VAT1, VAV2, VBP1, VCAN, VCL, VCP, VIM, VPS16, VPS25, VPS26A, VPS28, VPS29, VPS33A, VPS35, VPS37A, VPS37B, VPS37C, VPS4A, VPS4B, VPS51, VPS52, VTA1, VTI1B, WARS1, WASF1, WASF2, WASHC5, WASL, WDCP, WDR1, WDR36, WDR48, WDR54, WDR6, WDR62, WDR77, WDR91, WRNIP1, WWP1, WWP2, XPNPEP1, XPO1, XPO4, XPO5, XPO6, XPO7, XPOT, XRCC5, XRCC6, XRN1, YARS1, YES1, YIF1B, YKT6, YOD1, YRDC, YWHAB, YWHAE, YWHAG, YWHAH, YWHAQ, YWHAZ, ZC3HAV1, ZC3HAV1L, ZDHHC5, ZDHHC8, ZNF326, ZNRF1, ZW10, ZYX

Column: JCB_202012097_DataS1.xlsx-Biotinalyted_E738-Alternate_ID
Caption: used in this study. Table S3 lists the chemical reagents used in this study. **Data S1**  provides information about the proteomics data generated in this study  Click here for additional data file
Genes (1315): A2ML1, AAR2, AARS1, AATF, ABCD3, ABCF1, ABCF2, ABHD10, ABI2, ABLIM1, ABT1, ACAD11, ACADM, ACADSB, ACADVL, ACAT1, ACLY, ACOT7, ACOT9, ACOX1, ACP7, ACSL3, ACTA1, ACTB, ACTBL2, ACTL6A, ACTN1, ACTN4, ACTR1A, ACTR2, ACTR3, ADRM1, ADSS2, AFG2A, AFG3L2, AHCY, AHNAK, AHSA1, AIFM1, AIFM2, AIMP1, AIMP2, AIP, AK2, AKAP12, AKAP17A, AKR1A1, AKR1B10, ALDH18A1, ALDH1A3, ALDH1B1, ALDH2, ALDH3A1, ALDH3A2, ALDH9A1, ALDOA, ALDOC, ALG5, ALYREF, ANP32A, ANP32E, ANXA1, ANXA11, ANXA2, ANXA3, ANXA4, ANXA5, ANXA6, ANXA7, ANXA8, ANXA9, AP1M1, AP1M2, AP2A1, AP2M1, AP3B1, AP3D1, AP3M1, AP3S1, APEX1, API5, APMAP, APOBEC3C, ARCN1, ARF4, ARFGAP2, ARG1, ARGLU1, ARHGAP10, ARHGAP18, ARHGAP20, ARHGDIA, ARID2, ARL1, ARL6IP4, ARL8B, ARPC1A, ARPC1B, ARPC4-TTLL3, ASCC1, ASF1A, ASNS, ASPH, ASPRV1, ASS1, ATAD3A, ATG12, ATG5, ATP1A1, ATP1B1, ATP2A2, ATP5F1A, ATP5F1B, ATP5F1C, ATP5PO, ATP6AP2, ATP6V1A, ATP6V1B2, ATP6V1D, ATP6V1G1, AURKB, AZGP1, BABAM1, BAG3, BAIAP2, BANF1, BAZ1B, BCAP31, BCAS2, BIN3, BLMH, BMI1, BMS1, BOP1, BRD1, BRIX1, BTF3, BTF3L4, BYSL, BZW1, C11orf58, C14orf93, C19orf47, C1QBP, C1orf116, C1orf35, C3, C8orf33, CA1, CA2, CA9, CAAP1, CACTIN, CACYBP, CALM1, CALML3, CALML5, CALR, CALU, CANX, CAPN1, CAPNS1, CAPRIN1, CAPZA2, CAPZB, CASP14, CAT, CAVIN1, CAVIN3, CBR1, CBX6, CBX8, CCDC124, CCDC47, CCDC59, CCDC86, CCT2, CCT4, CD207, CD2BP2, CDC20, CDC27, CDC37, CDC40, CDC42EP4, CDC73, CDH1, CDK1, CDK11B, CDK12, CDV3, CENPV, CEP250, CFL1, CGN, CGNL1, CHD1L, CHERP, CHI3L2, CHMP4B, CIAO1, CKAP2, CKAP4, CKB, CKMT1A, CLIC1, CLIC3, CLINT1, CLK1, CLN6, CLNS1A, CLPX, CLTA, CLTB, CLTC, CMPK1, CNOT10, CNP, COPA, COPB1, COPB2, COPE, COPG1, COPZ1, CORO1B, CORO1C, COXFA4, COXFA4L3, CPA4, CPNE1, CPNE3, CPOX, CPSF1, CPSF3, CPSF4, CPT1A, CRABP2, CRACDL, CREG1, CRNKL1, CROCC, CRYZ, CSE1L, CSNK1A1, CSNK2A1, CSTA, CSTB, CTCF, CTNNA1, CTNNA2, CTNNB1, CTNNBL1, CTNND1, CTSD, CTTN, CTU1, CUEDC1, CUL1, CUL4A, CWC15, CWC22, CWC25, CYB5R3, CYC1, CYCS, CYP4F22, CYRIB, DAAM2, DAP3, DARS1, DBI, DBN1, DBNL, DCAF13, DCAF7, DCD, DCK, DCPH1, DCTN2, DDB1, DDOST, DDX10, DDX18, DDX21, DDX24, DDX27, DDX28, DDX41, DDX42, DDX46, DDX47, DDX5, DDX52, DDX54, DDX55, DDX56, DEK, DERA, DFFA, DHRS1, DHX15, DHX29, DHX35, DHX37, DHX9, DIAPH1, DIMT1, DKC1, DKK1, DLST, DNAJA1, DNAJA2, DNAJB1, DNAJB11, DNAJB12, DNAJB6, DNAJC16, DNAJC9, DNM2, DNTTIP2, DPF2, DPM1, DPP3, DPYSL2, DRAXIN, DRG1, DSC1, DSC3, DSG1, DSP, DYNC1H1, DYNC1I2, DYNC1LI1, DYNC1LI2, DYNLL1, EBNA1BP2, ECH1, ECI1, ECM1, EEF1A1, EEF1A2, EEF1B2, EEF1D, EEF1G, EEF2, EFHD2, EFTUD2, EHD1, EIF2A, EIF2B3, EIF2B4, EIF2B5, EIF2S1, EIF2S2, EIF2S3, EIF3A, EIF3B, EIF3C, EIF3D, EIF3E, EIF3F, EIF3G, EIF3H, EIF3I, EIF3L, EIF4A2, EIF4A3, EIF4H, EIF5, EIF5A2, EIF5B, EIF6, ELAVL1, ELOA, ELP1, ELP2, ELP3, EMC1, EMD, EMG1, ENO1, EPB41L2, EPB41L4B, EPB41L5, EPCAM, EPPK1, EPRS1, EPS8L1, ERAL1, ERI1, ERP29, ESF1, ESYT1, ESYT2, ETFA, ETFB, EVPL, EWSR1, EXOSC10, EZR, FABP5, FAF2, FAHD2A, FAM111A, FAM120A, FAM76B, FAM91A1, FARSA, FARSB, FASN, FAU, FBL, FBXO28, FCF1, FCGR3A, FDPS, FEN1, FERMT2, FH, FIP1L1, FKBP4, FLG, FLII, FLNA, FLNB, FRG1, FSAF1, FSCN1, FTSJ3, FXR1, G3BP1, GAA, GALK1, GAPDH, GART, GATAD2A, GBA1, GDF15, GDF5, GDPD3, GFPT1, GGCT, GLG1, GLUD1, GLUL, GLYR1, GM2A, GNAS, GNL2, GNL3, GOT1, GOT2, GPATCH4, GPI, GRHPR, GSDMA, GSR, GSS, GSTP1, GTF2H2C, GTF2H3, GTF3C3, GTF3C4, GTF3C5, GTPBP4, H1-0, H1-10, H1-2, H1-4, H1-5, H2AC12, H2AC6, H2AZ2, H2BC18, H2BC3, H3C1, H4C1, HADHA, HADHB, HAL, HAT1, HBA2, HBB, HDAC1, HDAC2, HDHD5, HEBP2, HELLS, HEPHL1, HERC6, HIP1R, HK1, HLA-A, HLTF, HMGA1, HMGB1, HMGCS1, HMGN2, HNRNPA1, HNRNPA2B1, HNRNPA3, HNRNPC, HNRNPD, HNRNPF, HNRNPH1, HNRNPH2, HNRNPK, HNRNPL, HNRNPM, HNRNPU, HP1BP3, HPRT1, HSD17B11, HSP90AA1, HSP90AB1, HSP90B1, HSPA1B, HSPA5, HSPA8, HSPB1, HSPD1, HSPH1, IARS1, IDE, IDH2, IDH3B, IDH3G, IGBP1, IGF2BP2, IKBIP, IL1RN, IL36G, IL36RN, ILF2, ILF3, IMP4, IMPDH2, ING1, INTS12, IPO5, IPO9, IQGAP1, ISYNA1, ITGB1, IVL, JPH1, JPT1, JUP, KARS1, KAT7, KDM1B, KHSRP, KIF3B, KLF16, KLK10, KLK13, KLK7, KNOP1, KPNA6, KPRP, KRR1, KRT1, KRT10, KRT14, KRT18, KRT19, KRT2, KRT6B, KRT77, KRT78, KRT79, KRT9, KTN1, LAD1, LAMA5, LARP7, LASP1, LBR, LCN2, LDHA, LDHB, LETM1, LGALS3, LGALS7, LGALSL, LIMA1, LMNA, LMNB1, LMNB2, LOC102724159, LONP1, LRPPRC, LRRC47, LRRC59, LRRFIP1, LRRFIP2, LSG1, LTA4H, LTV1, LUC7L, LUC7L2, LUC7L3, LYAR, LYZ, MAB21L4, MACROH2A1, MAGEB2, MAGED2, MAK16, MAN1B1, MAOB, MAP1B, MAP4, MAP7, MAP7D1, MARK2, MARK3, MAT2A, MATR3, MCCC1, MCCC2, MCM4, MCM5, MCM6, MCM7, MDC1, MDH1, MDH2, MDK, MEAF6, MED4, MED6, MED8, METAP2, MFAP1, MICU1, MICU2, MISP, MKI67, MOGS, MORF4L1, MPHOSPH10, MRM3, MRPL10, MRPL14, MRPL15, MRPL16, MRPL28, MRPL30, MRPL33, MRPL38, MRPL46, MRPS12, MRPS15, MRPS18B, MRPS2, MRPS21, MRPS22, MRPS23, MRPS27, MRPS31, MRPS34, MRPS35, MRPS5, MRPS7, MRPS9, MRTO4, MSN, MT-CO2, MTA2, MTDH, MTHFD1, MTPAP, MTREX, MYBBP1A, MYCBP2, MYH10, MYH9, MYL12A, MYL6, MYL6B, MYO1B, MYO1C, MYO1D, MYO6, NACA, NAE1, NAGK, NAMPT, NAPRT, NARS1, NASP, NAT10, NCCRP1, NCKAP1, NDUFA10, NDUFS1, NDUFS3, NDUFV1, NEDD8-MDP1, NEMF, NEU2, NF2, NFXL1, NGDN, NHERF1, NHLRC2, NIBAN2, NIFK, NKAP, NKAPD1, NLRP10, NME1-NME2, NMT1, NOC4L, NOL10, NOL12, NOL6, NOL7, NOLC1, NOM1, NOMO1, NOP16, NOP2, NOP53, NOP56, NOP58, NPEPPS, NPM1, NQO1, NSA2, NSUN2, NT5C3A, NUBP1, NUCLEOLIN, NUDC, NUDT5, NUFIP1, NUP107, NUP133, NUP43, NUP50, NUP54, NUSAP1, NXN, OAS3, OAT, OCIAD1, OPA1, OR2Z1, OSBPL3, OSBPL8, OXA1L, P4HA1, P4HB, PA2G4, PABPC1, PAFAH1B3, PAICS, PAK1IP1, PAK2, PARK7, PARP1, PAXBP1, PBRM1, PC, PCBP1, PCBP2, PCCA, PCCB, PCDH18, PCMT1, PCNA, PDCD11, PDCD6IP, PDE4DIP, PDHB, PDIA3, PDIA4, PDIA6, PDLIM1, PDLIM2, PDLIM5, PEBP1, PES1, PFAS, PFKL, PFKM, PFKP, PFN1, PGAM1, PGAM5, PGD, PGK1, PGLS, PGM2, PGRMC2, PHB2, PHC2, PHF5A, PHF6, PHF8, PHGDH, PHKB, PI4K2A, PINX1, PITPNB, PKM, PKP1, PKP3, PLA2G4B, PLA2G4D, PLBD1, PLCD3, PLEC, PLIN3, PLRG1, PLS1, PNO1, PNP, POF1B, POLDIP3, POLE2, POLR1C, POLR1E, POLR1G, POLR2C, POLRMT, PON2, POP1, POP4, PPA1, PPAN-P2RY11, PPAT, PPFIBP2, PPIB, PPIG, PPL, PPP1CA, PPP1CB, PPP1CC, PPP1R9B, PPP2R1A, PPP2R2A, PPP4R3A, PPT1, PRC1, PRDM10, PRDX1, PRDX2, PRDX6, PRKACB, PRKAR1A, PRKAR2A, PRKCSH, PRMT1, PRMT5, PRP4K, PRPF19, PRPF3, PRPF31, PRPF38B, PRPF40A, PRPF6, PRPS1, PRPSAP1, PRR11, PSIP1, PSMA1, PSMA2, PSMA3, PSMA4, PSMA5, PSMA6, PSMA7, PSMB1, PSMB2, PSMB4, PSMB5, PSMB6, PSMC1, PSMC2, PSMC3, PSMC4, PSMC5, PSMC6, PSMD1, PSMD11, PSMD12, PSMD14, PSMD2, PSMD3, PSMD4, PSMD6, PSMD8, PSME3, PTBP1, PTCD3, PTGES3, PTMA, PTMS, PTPN1, PTRH1, PUF60, PUM3, PYCR2, PYCR3, PYGB, PYGL, QPCT, QPCTL, RAB11FIP2, RAB14, RAB1A, RAB1B, RAB2A, RAB5A, RAB5B, RAB6B, RACK1, RAN, RANBP1, RANGAP1, RARS1, RBBP4, RBBP6, RBFA, RBFOX1, RBM14, RBM15, RBM17, RBM23, RBM25, RBM26, RBM27, RBM3, RBM7, RBMX, RBMX2, RCC1, RCC2, RCL1, RCN1, RCN2, RFC1, RFC2, RFC3, RFC4, RGS14, RING1, RIOK1, RIOK2, RIOX2, RNASE7, RNF126, RNF2, RNH1, RNPEP, RO60, RPA1, RPF1, RPL10, RPL10A, RPL11, RPL12, RPL13, RPL13A, RPL14, RPL15, RPL17, RPL18, RPL18A, RPL19, RPL21, RPL22L1, RPL23A, RPL24, RPL26, RPL27, RPL27A, RPL28, RPL29, RPL3, RPL30, RPL32, RPL34, RPL35, RPL35A, RPL36, RPL36A, RPL37, RPL37A, RPL38, RPL5, RPL6, RPL7, RPL7A, RPL7L1, RPL8, RPL9, RPLP1, RPN1, RPP30, RPP38, RPS11, RPS12, RPS14, RPS15, RPS15A, RPS16, RPS17, RPS18, RPS19, RPS19BP1, RPS2, RPS20, RPS21, RPS23, RPS24, RPS25, RPS26, RPS27, RPS27A, RPS27L, RPS3, RPS3A, RPS4X, RPS5, RPS6, RPS7, RPS8, RPS9, RPSA, RPUSD4, RRBP1, RRM2B, RRP1, RRP15, RRP1B, RRP36, RRP7A, RRS1, RSBN1, RSBN1L, RSL1D1, RSRC1, RSRC2, RTCB, RTN4, RUVBL1, RUVBL2, S100A11, S100A2, S100A4, S100A7, S100A7A, S100A8, S100A9, S100P, SACK1H, SAP30BP, SART1, SBSN, SCEL, SCYL2, SDAD1, SDF4, SEC13, SEC61A1, SEC61B, SEC62, SERBP1, SERPINB12, SERPINB13, SERPINB3, SERPINB5, SERPINB7, SERPINE2, SERPINF1, SERPINH1, SF1, SF3A1, SF3B1, SF3B2, SFN, SFPQ, SFSWAP, SFXN1, SGF29, SGPL1, SH3BGRL3, SHTN1, SLC16A3, SLC25A1, SLC25A11, SLC25A22, SLC25A3, SLC25A5, SLC25A6, SLC7A5, SLTM, SLX9, SMARCA1, SMARCB1, SMARCC1, SMARCC2, SMARCD1, SMARCD2, SMARCE1, SMC1A, SMS, SMU1, SMYD3, SNIP1, SNRNP40, SNRPA, SNRPA1, SNRPB, SNRPB2, SNRPD2, SNRPD3, SNW1, SOD1, SON, SORD, SPATA31F3, SPATS2, SPATS2L, SPOUT1, SPRR1A, SPRR1B, SPRR2B, SPTA1, SPTAN1, SPTBN2, SPTLC1, SREK1, SRM, SRP14, SRP19, SRP68, SRP72, SRPK1, SRPRA, SRPRB, SRRM1, SRRM2, SRSF11, SRSF2, SRSF3, SRSF7, SSB, SSR4, SSRP1, ST13, STAT1, STEEP1, STK10, STOML2, STON2, STRAP, STT3B, STX18, STX5, STXBP1, SUCLG1, SUCLG2, SULT2B1, SUPT16H, SURF1, SYNPO, SYPL1, SYT1, SYT7, TAF10, TAF1B, TAF1C, TAF2, TAF3, TAF4, TAF5, TAF6, TAF9, TAGLN2, TALDO1, TARDBP, TBC1D10B, TBC1D8, TBCA, TBL2, TBL3, TCERG1, TCF25, TCOF1, TCP1, TERF2, TERF2IP, TEX10, TFB1M, TFB2M, TGM3, TGM5, THAP11, THRAP3, TIMM50, TJP2, TJP3, TKT, TMA16, TMCO1, TMPO, TOM1, TOMM20, TOP1, TOP2A, TOR1AIP1, TPD52L2, TPI1, TPM1, TPM3, TPM4, TPPP3, TPR, TPT1, TRAP1, TRIM25, TRIM29, TRIP13, TRMT10C, TSPYL1, TSR1, TUBA1A, TUBA1B, TUBA1C, TUBA4A, TUBB, TUBB2A, TUBB3, TUBB4A, TUBB4B, TUBB6, TUBG2, TUFM, TULP4, TWF1, TWF2, TXN, TXNDC17, U2AF1, U2AF2, U2SURP, UBA1, UBA52, UBE2S, UCHL5, UCK2, UGP2, UMPS, UNC45A, UPF1, UQCRC1, UQCRC2, USO1, USP39, USP5, UTP11, UTP14A, UTP15, UTP3, UTP4, VANGL1, VAT1, VCL, VCP, VDAC1, VDAC2, VEZF1, VPS13C, VPS16, VPS26A, VPS29, VPS4A, VWA3A, WARS1, WASF2, WDR1, WDR12, WDR3, WDR33, WDR36, WDR46, WDR5, WDR76, WDR77, WDR83, WDR89, XPC, XRCC1, XRCC5, XRCC6, YARS1, YBX1, YIF1B, YOD1, YTHDF2, YWHAB, YWHAE, YWHAG, YWHAH, YWHAQ, YWHAZ, YY1, ZC2HC1A, ZNF185, ZNF512
